Gene lists read by software from the paper's tables and supplementary files (Rummagene). Names were converted to human gene symbols, whatever the organism studied; row order is not kept.

Genes (10): CCL2, IL13, CXCL10, IL9, CCL5, IL6, IL7, VEGFA, CRP, IL10
Column: srep38532.nxml--Blood-based_biomarkers

Paper: PMC5138590
